Source: Rummagene, which extracts columns of genes from supplementary tables. Genes are given as human symbols even where the study used another organism, and not in the table's order.

Genes (43): ALKBH1 ALKBH3 ALKBH5 ALYREF DNMT1 DNMT3A DNMT3B FMR1 FTO HNRNPA2B1 HNRNPC IGF2BP1 IGF2BP2 IGF2BP3 LRPPRC METTL14 METTL16 METTL3 NOP2 NSUN2 NSUN3 NSUN4 NSUN5 NSUN7 RBM15 RBM15B RBMX RRP8 SAMTOR TET2 TRDMT1 TRMT10C TRMT6 TRMT61A TRMT61B WTAP YBX1 YTHDC1 YTHDC2 YTHDF1 YTHDF2 YTHDF3 ZC3H13
Column: 12859_2023_5283_MOESM1_ESM.xlsx-Table_S1-Unnamed_1
Caption: overall survival (OS) > 0 were retained, leaving a total of 328 samples (Table **1**)  Additional file 1. Table S1: RNA modification-related genes

Genes (236): A2M ABCA8 ABI3BP ACKR1 ACTA2 ACTG2 ADAM33 ADAMTS8 ADCY5 ADH1B AEBP1 ANGPTL1 ANLN AOC3 APOD ARHGAP11A ASB2 ASPM ATAD2 ATP1A2 AURKA AURKB BARX1 BMERB1 BOC BUB1 BUB1B C11orf96 C14orf132 C16orf89 C1QTNF7 C7 CASQ2 CAVIN2 CCDC80 CCL21 CCNA2 CCNB2 CDC20 CDC6 CDCA2 CDCA5 CDCA8 CDK1 CENPA CENPE CENPF CEP55 CH25H CHRDL1 CHRDL2 CILP CKAP2 CLDN5 CLEC3B CLIP3 CLMP CNN1 COL14A1 COL8A1 COX7A1 CPE CPED1 CPXM2 CRYAB CST2 CYBRD1 CYP1B1 DACT3 DCN DDR2 DES DLGAP5 DNA2 DNMT3B DPT DPYSL3 ECRG4 ECT2 EFEMP1 ELN EMILIN1 ESPL1 F13A1 FABP4 FBLN1 FBLN2 FBLN5 FCER1A FGF7 FHL1 FLNA FLNC FMOD FNDC1 FOXM1 FRZB GAS1 GFRA1 GINS1 GPX3 GREM1 GREM2 GTSE1 GYPC HAND2 HELLS HJURP HMMR HSPB6 HSPB7 HSPB8 IGFBP4 IGFBP5 IGFBP6 IL33 INMT IRAG1 ISLR JAM2 JPH2 KCNMB1 KIF11 KIF14 KIF15 KIF18A KIF18B KIF23 KIF2C KIF4A KIFC1 KNL1 LIMS2 LMOD1 LRRN4CL MAD2L1 MAMDC2 MCM10 MELK MEOX2 MFAP4 MFAP5 MGP MKI67 MMP2 MMRN1 MOXD1 MRGPRF MSRB3 MXRA8 MYBL2 MYH11 MYL9 MYLK MYOCD NCAPG NDC80 NDN NDNF NEK2 NGFR NUF2 OGN OMD PABPC1L PBK PDLIM3 PGM5 PI16 PLIN4 PLK4 PLN PODN POLQ PPP1R14A PPP1R3C PRELP PRIMA1 PRUNE2 PSAT1 PTGER1 PTGIS RACGAP1 RAD51AP1 RAI2 RARRES2 RBPMS2 RCAN2 RECQL4 RFC3 RGMA RRAD RSPO3 SAPCD2 SCARA5 SCRG1 SELENOM SELP SERPINF1 SFRP1 SFRP2 SFRP4 SGCA SHISA3 SKA3 SLC24A3 SLIT3 SMC4 SMOC2 SOD3 SORBS1 SPAG5 SPARCL1 SPON1 SRPX SSC5D SYNC SYNM SYNPO2 TACR2 TAGLN THBS4 TICRR TMEM119 TNS1 TNXB TOP2A TPM2 TPX2 TRIP13 TROAP TTK TWIST2 UBE2C XRCC2 ZCCHC24
Column: 12859_2023_5283_MOESM5_ESM.xlsx-Table_S4-Unnamed_1; 12859_2023_5283_MOESM7_ESM.xlsx-Table_S6-Unnamed_1; 12859_2023_5283_MOESM6_ESM.xlsx-Table_S5-Unnamed_1
Caption: we analyzed DEGs in the high- and low-RNAMS groups (Fig. 3c, d). Of the 27**5**  Additional file 5. Table S4: Key genes

Genes (275): A2M ABCA8 ABI3BP ACKR1 ACTA2 ACTG2 ADAM33 ADAMTS8 ADCY5 ADH1B ADRA2A AEBP1 ALDOB ANGPTL1 ANLN ANPEP AOC3 APOD AQP5 ARHGAP11A ASB2 ASPM ATAD2 ATP1A2 AURKA AURKB BARX1 BMERB1 BOC BUB1 BUB1B C11orf96 C14orf132 C16orf89 C1QTNF7 C3 C7 CAPN6 CASQ2 CAVIN2 CCDC80 CCL11 CCL19 CCL21 CCNA2 CCNB2 CD79A CDC20 CDC6 CDCA2 CDCA5 CDCA8 CDK1 CENPA CENPE CENPF CEP55 CFD CH25H CHRDL1 CHRDL2 CILP CKAP2 CLDN5 CLEC3B CLIP3 CLMP CNN1 COL14A1 COL8A1 COX7A1 CPA3 CPE CPED1 CPXM2 CRYAB CSAG1 CST2 CXCL17 CYBRD1 CYP1B1 DACT3 DCN DDR2 DES DLGAP5 DNA2 DNMT3B DPT DPYSL3 ECRG4 ECT2 EFEMP1 ELN EMILIN1 ESPL1 F13A1 FABP4 FAM3D FBLN1 FBLN2 FBLN5 FCER1A FDCSP FGF7 FHL1 FLNA FLNC FMOD FNDC1 FOXA2 FOXM1 FRZB GABRP GAS1 GFRA1 GINS1 GPX3 GREM1 GREM2 GTSE1 GYPC HAND2 HELLS HJURP HMMR HSPB6 HSPB7 HSPB8 IGFBP4 IGFBP5 IGFBP6 IL33 INMT IRAG1 ISLR JAM2 JCHAIN JPH2 KCNMB1 KIF11 KIF14 KIF15 KIF18A KIF18B KIF23 KIF2C KIF4A KIFC1 KNL1 LIMS2 LMOD1 LRRN4CL LTF MAD2L1 MAGEA12 MAGEA3 MAGEA6 MAL MAMDC2 MCM10 MELK MEOX2 MFAP4 MFAP5 MGP MKI67 MMP2 MMRN1 MOXD1 MRGPRF MSRB3 MXRA8 MYBL2 MYH11 MYL9 MYLK MYOCD NCAPG NDC80 NDN NDNF NEK2 NGFR NUF2 OGN OMD PABPC1L PBK PDLIM3 PGC PGM5 PI16 PIGR PLD4 PLIN4 PLK4 PLN PODN POLQ PPP1R14A PPP1R3C PRELP PRIMA1 PRUNE2 PSAT1 PSCA PTGDS PTGER1 PTGIS RACGAP1 RAD51AP1 RAI2 RARRES2 RBPMS2 RCAN2 RECQL4 RFC3 RGMA RRAD RSPO3 SAPCD2 SCARA5 SCRG1 SELENOM SELP SERPINF1 SFRP1 SFRP2 SFRP4 SGCA SHISA3 SKA3 SLC24A3 SLIT3 SMC4 SMOC2 SOD3 SORBS1 SPAG5 SPARCL1 SPON1 SRPX SSC5D SST SYNC SYNM SYNPO2 TACR2 TAGLN TCN1 TFF1 TFF2 TFF3 THBS4 TICRR TM4SF4 TMEM119 TNS1 TNXB TOP2A TPM2 TPSAB1 TPSB2 TPX2 TRIP13 TROAP TTK TWIST2 UBE2C VPREB3 VSIG2 VSTM2L XRCC2 ZCCHC24
Column: 12859_2023_5283_MOESM3_ESM.xlsx-Table_S2-Unnamed_1
Caption: key RNAMRGs in GC, we analyzed DEGs in the high- and low-RNAMS groups (Fig. **3**)  Additional file 3. Table S2: Differentially expressed genes in the high- and low-RNA modification score groups

Paper: PMC10105968
